Paper: PMC8120948
Gene lists read by software from the paper's tables and supplementary files (Rummagene). Names were converted to human gene symbols, whatever the organism studied; row order is not kept.

Column: main.nxml--Gene_name
Caption: the liver were related to DNA metabolic process, oxidation-reduction process, oxidative stress and gluconeogenesis (**Table 2**)  The differentially abundant proteins involved in biological process of gene ontologyAKR1D1GPX1RRM2HAO2IDH3AIDH3BGPX1MCM2TOP2ANEIL1TOP2AMCM2NEIL1PCK1
Genes (6): GPX1, AKR1D1, MCM2, NEIL1, PCK1, TOP2A

Column: mmc5.xlsx-Parallel_reaction_monitoring_P-Unnamed_1
Caption: S5 File. Parallel reaction monitoring (PRM) analysis results for validated proteins
Genes (6): TIMD4, GSTT1, HSPH1, GPX1, IDH3A, HAO2

Column: mmc1.xlsx-Sheet1-S1_file_Forward_and_reverse_primers_used_for_real_time_PCR_qRT-PCR
Caption: S1 File. Forward and reverse primers used for real time PCR (qRT-PCR)
Genes (7): GPX1, IDH3A, HAO2, TIMD4, GSTT1, GAPDH, HSPH1
